Paper: PMC12305667
Gene lists read by software from the paper's tables and supplementary files (Rummagene). Names were converted to human gene symbols, whatever the organism studied; row order is not kept.

Column: np5c00192_si_001.pdf-1-Estrogen_Response_Late
Genes (10): AREG PLAC1 CCN5 KRT13 TFF1 ISG20 SEMA3B FABP5 IGSF1 XBP1
